Source: Rummagene, which extracts columns of genes from supplementary tables. Genes are given as human symbols even where the study used another organism, and not in the table's order.

Genes (47): ABCB1, ACE, ALB, ALPL, ANPEP, AR, BCL2, BMP4, CASP3, CCR3, CREBBP, CTSH, CTSK, CYP19A1, CYP1B1, CYP3A4, EGFR, EP300, ERBB2, ESR1, F2, GCK, IGF1R, IGFBP3, IL1B, IL2, INSR, KDR, MAPK14, MMP1, MMP14, MMP2, MMP9, NOS2, NOS3, NR3C1, PARP1, PDE4B, PON1, PPARG, PTGS2, S1PR3, SNCA, SRC, TGFBR1, TNF, VCAM1
Column: 13018_2025_5619_MOESM1_ESM.docx-2-Gene_Name

Genes (46): ABCG2, ALDH5A1, ARG1, BCL2L1, CA1, CA2, CCR1, CFD, CRHR1, CTSB, CTSG, CTSS, CXCR1, CXCR2, CYP1A2, CYP2C9, ELANE, EPHX2, ESR2, FGR, GAPDH, HCK, HDAC2, HK1, HMGCR, HSD11B1, HSP90AA1, KAT2B, LYN, MIF, MMP8, NOS1, PDCD4, PGR, PIK3CD, PTGS1, PTPN1, RARA, RPS6KA5, SHBG, TBXAS1, TGM2, TNFRSF1A, TRPC3, TUBB1, TYK2
Column: 13018_2025_5619_MOESM1_ESM.docx-2-Gene_Name_1

Paper: PMC11863617
